Source: Rummagene, which extracts columns of genes from supplementary tables. Genes are given as human symbols even where the study used another organism, and not in the table's order.

Genes (800): AAGAB ABCA1 ABCA6 ABCD3 ABHD15 ABHD5 ABL1 ABLIM1 ACACA ACAD11 ACBD6 ACCSL ACER3 ACKR4 ACO1 ACOT9 ACSL1 ACSL3 ACSL4 ACSS3 ACTN3 ACTR3 ADAM17 ADAMTS9 ADCY5 ADGRL2 ADM AFF4 AGAP1 AGFG1 AGK AGL AGPAT1 AGPAT3 AHCYL1 AHCYL2 AK4 AKAP9 ALG6 ALKBH1 AMBRA1 ANGPTL4 ANKHD1 ANKRD1 ANKRD10 ANO6 ANXA5 ANXA7 AOX1 AP2B1 AP3M1 APLP2 ARB2A ARFGEF1 ARHGAP18 ARHGAP23 ARHGAP35 ARHGAP5 ARHGEF11 ARHGEF12 ARHGEF33 ARID2 ARID5B ARL13B ARNT ARRDC3 ARVCF ASB2 ASB5 ASCC1 ATAD1 ATF2 ATF7IP ATG14 ATG7 ATP2A1 ATP6V1C1 ATP9B AVEN AXIN1 B4GALT5 BCAM BCAP29 BCKDHB BCL2L13 BCLAF3 BCO1 BHLHE40 BID BIN3 BLVRA BMP2K BMPR2 BNC2 BRD9 BTBD7 BTG3 C1orf21 C2CD3 C8orf34 C9orf72 C9orf85 CACHD1 CACNA2D3 CACUL1 CALD1 CALM1 CALU CAPN3 CARMIL1 CATSPERG CAV1 CBFA2T2 CCDC126 CCDC50 CCDC62 CCDC91 CCNL1 CCNT1 CDC42 CDC42BPA CDC42BPB CDC42EP3 CDC50A CDS2 CDV3 CEBPB CECR2 CEP63 CERS6 CFAP20DC CFLAR CHD1 CHD9 CHKA CHST15 CHST3 CKM CLMN CLMP CLOCK CLYBL CMIP CMYA5 CNBP CNOT1 COG2 COG6 COL15A1 COL27A1 COL5A2 COL5A3 COPA COXFA4 CPED1 CPNE8 CPVL CREBZF CROT CRTC3 CSAD CSDE1 CSF1 CSTF3 CTIF CTNNBL1 CTPS2 CYP20A1 DAAM1 DAB2 DCLK1 DCTN2 DDHD1 DDHD2 DDI2 DDX46 DDX5 DDX50 DEPDC1B DGAT2 DGKH DHTKD1 DHX15 DHX16 DIP2B DIPK1A DLC1 DLD DLG1 DLG4 DMTF1 DMXL1 DNMBP DPY19L1 DPY19L3 DPYD DTWD2 DUSP11 DUSP16 DUSP28 DYM DYNC1I2 EBF1 ECI2 EDEM2 EEF1A2 EEF1D EFL1 EGFL8 EGR1 EHD1 EHD2 EIF2B3 EIF2S1 ENO3 EPB41L3 EPC1 EPS8 ERO1A ESD EWSR1 EXOC3 EXOC4 EXT1 EZH1 F3 FAABTP FABP4 FABP5 FAF1 FAF2 FAH FAM13A FAM171A1 FAM222B FAM78B FBXL17 FBXL7 FBXO11 FBXO34 FBXO4 FBXO9 FCHSD2 FERMT2 FGFR1 FHIP2A FITM2 FNBP1 FRMD4B FRY FSTL1 FTO FUS G2E3 G3BP1 GAB1 GADD45A GADD45G GALNT16 GAPDH GAPVD1 GATAD2A GATAD2B GBF1 GDE1 GDI2 GHR GJC1 GK5 GLIPR1 GLS GLUD1 GNAQ GOLGA7B GPC6 GPCPD1 GPD1 GPD2 GPHN GPM6B GRB2 GSK3B GTF2F2 GYG2 GYS2 HBP1 HDGFL3 HERC1 HERC2 HIF1A HIPK2 HIPK3 HK1 HLCS HNRNPK HNRNPLL HOOK2 HPCAL1 HRH1 HSP90B1 HYCC1 HYCC2 IDH1 IFNAR1 IFNGR1 IFT122 IFT52 IKZF1 IL13RA1 IL1RAP IL6ST INO80D INSIG2 INTS6 INTS6L INTS9 IPO7 IPO9 IRS2 IST1 ITGA2B ITGAV ITIH5 KANK1 KCND3 KCTD10 KCTD8 KDM3A KDM7A KIAA0825 KIAA1217 KIAA1328 KIF13A KIF21A KIF3A KLF6 KLF8 KLHL2 KLHL8 KMT2E KPNA4 KRR1 LAMB1 LAP3 LARP1B LARP4 LARP7 LEP LHFPL3 LIFR LIN7A LNPK LONP2 LPL LRP6 LRRC58 LRRK1 LSM6 M6PR MACF1 MACROD2 MACROH2A1 MAK MAML1 MAML2 MAN1A1 MAN1C1 MAP3K1 MAP3K8 MAP4K5 MAPK14 MAPK6 MAPKAP1 MAPRE2 MARK1 MARK2 MAST2 MAST4 MBNL2 MBTD1 MCM3AP MDGA2 ME1 MED12L MEIOB MEIS2 METTL16 MFSD8 MICAL3 MINPP1 MLIP MLX MMD MNAT1 MOB3B MORF4L2 MPC2 MPDZ MPZL1 MRPS27 MRPS9 MTA1 MTMR2 MTMR3 MYCBP2 MYL1 MYL11 MYL2 MYNN MYO6 MYOZ1 NAALADL2 NAMPT NANS NBR1 NCK1 NCOA6 NCOR2 NEB NEBL NELL1 NF1 NF2 NFAT5 NFE2L2 NFIA NFIB NFIC NFX1 NIPA2 NOL11 NONO NOTCH2 NPAT NPR1 NPSR1 NRCAM NRDC NRP1 NSD1 NSF NTN1 NUP188 NVL OLA1 OSBPL5 OSMR OTUD7B OXNAD1 P2RY12 P4HA1 PABPC1 PABPN1 PAIP1 PAIP2 PAK2 PALM2AKAP2 PAM PAN3 PARD3B PARVA PAXBP1 PCCB PCDH7 PCGF3 PCLO PCM1 PCNA PCNP PCSK5 PDE1A PDE5A PDE8A PDGFC PDK1 PDLIM3 PDSS2 PEBP4 PELI1 PELI2 PEX11A PFKFB3 PFKM PGAM2 PGM3 PGRMC1 PHACTR4 PHF20L1 PIAS2 PID1 PIK3C2G PIK3C3 PIM3 PITPNB PLAGL1 PLEKHA2 PLIN2 PLIN4 PLOD1 PML PMS1 PNN PNPLA3 PNPLA8 POGZ POLA1 POLR2G PON2 PON3 POP5 PPARD PPARG PPFIA2 PPIG PPME1 PPP1CB PPP1R12A PPP1R13B PPP1R15B PPP1R27 PPP2R2A PPP2R5A PPP4C PPP6C PRICKLE2 PRP4K PRPS2 PRR16 PRRC2B PSAP PSMD12 PSMD14 PSMD3 PSMD7 PSME4 PSPC1 PTAR1 PTER PTGER3 PTGES3 PTPDC1 PTPN11 PTPN12 PTPN13 PTPN21 PTPN4 PTPRJ PURG PUS7 PXK PYGL QKI QSER1 R3HDM1 RAB3GAP2 RAB6A RABEP1 RABGAP1 RANBP2 RAPGEF2 RASA3 RASGRF2 RBFOX1 RBKS RBM26 RBM5 RBMS1 RBPJ RBPMS RCOR3 RDH16 REEP3 REST REXO2 RFX3 RHAG RHBDD1 RHOA RIMKLB RIMS1 RNASEH2B RNF13 RNF217 RNPS1 RO60 RPL24 RPL29 RPRD2 RPS28 RPTOR RRBP1 RSU1 RTF2 RUFY1 RUNX1T1 RUSC2 SAFB SBNO2 SCAF11 SCAMP1 SCARB2 SCFD1 SCP2 SDR16C5 SEC24A SENP6 SETBP1 SETD2 SETDB2 SF3A3 SFPQ SHPRH SKP1 SLC16A7 SLC1A3 SLC20A1 SLC22A3 SLC23A2 SLC24A3 SLC25A17 SLC25A20 SLC25A29 SLC25A33 SLC25A36 SLC25A4 SLC30A5 SLC39A14 SLC6A2 SLCO3A1 SLN SMAD4 SMAD6 SMAD7 SMAP1 SMARCA5 SMCHD1 SMG9 SNAPC1 SNTB1 SNX24 SNX7 SOD2 SON SORBS1 SORL1 SOX5 SPARCL1 SPATS2 SPEN SPIRE1 SPOUT1 SPRYD7 SPSB1 SPTBN1 SPTLC2 SQSTM1 SRP54 SRPK2 SRRM2 SRSF10 SRSF4 SRSF7 SSBP1 SSC5D SSNA1 SSR1 SSX2IP ST3GAL1 STAU1 STK39 STON2 STRN3 STX11 STX8 SULF1 SUN1 SVEP1 TAOK1 TARS1 TBC1D22A TBC1D9B TCF25 TDRD3 TET2 TFCP2 TGM2 THBS1 THRAP3 THRB TINAGL1 TJAP1 TM2D1 TM9SF2 TM9SF4 TMED10 TMEM120B TMEM135 TMEM245 TMEM43 TMEM87B TMOD3 TMTC1 TMTC2 TMTC4 TNNC2 TNNI2 TNRC6A TNS3 TOP3A TOP6BL TOR1AIP1 TPM1 TPT1 TRABD2B TRAM2 TRDN TRIM24 TRIM33 TRIO TRIP10 TRPS1 TRRAP TSEN2 TTBK2 TTC28 TTLL5 TTLL7 TUT4 TUT7 TXNRD1 UAP1 UBAC2 UBAP1 UBAP2 UBAP2L UBE2E2 UBE2H UBE2R2 UBE4B UBR5 UGDH UNC79 UNC93A UQCRC2 USO1 USP10 USP20 USP40 USP47 USP53 UTRN VCAN VPS13B VPS41 VPS72 VPS8 VTI1A VWA8 WASHC4 WBP2 WDFY2 WDR26 WDR33 WDR44 WDR47 WDR7 WDR70 WDR93 WSB1 WWC3 WWP2 WWTR1 XIRP1 XRCC5 XRN2 YAP1 YBX3 YIPF2 YIPF4 YWHAZ ZBTB17 ZBTB43 ZC3H14 ZCCHC14 ZCCHC17 ZCCHC7 ZEB2 ZFHX4 ZFPM2 ZMYM4 ZMYND8 ZNF148 ZNF292 ZNF423 ZNF438 ZNF532 ZNF609 ZNF644 ZNHIT6 ZZEF1
Column: 12864_2024_10488_MOESM3_ESM.xlsx-adipocytes-Unnamed_3; 12864_2024_10488_MOESM3_ESM.xlsx-adipocytes-Unnamed_14

Genes (618): A4GALT AAMP ABCA5 ABCA6 ABCE1 ABHD17C ABHD2 ABL2 ACACA ACADL ACO1 ACO2 ACOT11 ACSL5 ACTC1 ACTN3 ACVR1B ADAM17 ADAMTSL1 ADGRL2 ADORA3 AEBP2 AGFG1 AGL AGO1 AGO2 AHCTF1 AHCYL2 AK1 AKAP9 ALDOA AMPD1 AMPD3 ANKRD1 ANKRD44 ANXA1 ANXA5 AP4S1 APOBEC3B APP ARFGAP3 ARFGEF1 ARG1 ARHGAP10 ARHGAP12 ARHGAP24 ARL8B ARMC2 ARPC5 ARPP21 ASAP1 ASB15 ASB16 ASB2 ASB5 ASPDH ATF4 ATG3 ATP2A1 ATP2B1 ATP6V1C1 ATP8A1 ATP9A ATP9B ATRNL1 B3GNT2 BANK1 BAZ1A BCAS3 BCL2L13 BCORL1 BFAR BIN1 BRIX1 BTBD7 C2CD3 C2CD5 C9orf72 CA3 CACNA1S CACNA2D1 CACNG1 CADM1 CALM3 CALR CAMK2A CAP2 CAPN2 CAPN3 CASQ1 CCDC50 CCDC60 CCND3 CCR1 CCT8 CD163 CD36 CD44 CDA CDC42BPA CDC50A CDK1 CDK8 CDS1 CEP112 CEP95 CKM CLCA1 CLIC5 CLK4 CLNK CLOCK CLTC CMSS1 CMYA5 CNOT1 CNOT10 CNRIP1 COL1A1 COL1A2 COL3A1 CPED1 CPQ CRACDL CRY2 CRYAB CRYBG3 CSF2RB CTNNA3 CTSH CTSL CWF19L1 CXCL2 CYTH4 DAG1 DAPK1 DAPK2 DCUN1D2 DDIT4L DDX21 DDX31 DEF8 DENND5B DHX9 DLG1 DMD DNAJB5 DNAJB6 DNAJC3 DNMT1 DOCK10 DPP6 DRAM1 DTNA DUSP26 DYNC1I1 DYSF ECE1 EDEM1 EEF1A2 EEF2K EEIG2 EGF EGLN3 EIF2S1 EIF4E EIF4G1 EIF4H ELP4 EMC3 EMP1 ENG ENHO ENO1 ENO3 EPB41L2 EPS8 ERC1 ERCC6L2 ERLEC1 ERO1A ERP44 ETNK1 EXOSC5 EXTL3 EYA4 F13A1 F3 FAM184B FAM53B FAM91A1 FBP2 FBXO30 FBXO32 FBXO38 FBXO40 FCHSD2 FECH FGL2 FILIP1 FILIP1L FITM1 FKBP3 FKBP5 FMNL1 FMNL2 FNDC3A FOLR1 FSAF1 FSD2 GAB2 GADD45A GADL1 GALK2 GALNT17 GAPDH GAREM1 GFPT1 GGPS1 GHRL GHSR GLCCI1 GNAQ GPD1 GPR157 GPR161 GPR174 GRAMD2B GRK5 GRM8 H2BC21 HADH HFE HIF1A HK2 HNRNPA3 HPCAL1 HSD11B1L HSP90B1 HSPA4 HSPA5 HSPB1 HSPH1 HYCC2 HYOU1 IBTK ICA1 ICAM2 ID2 IFT52 IGF1 IGFBP5 IKZF1 IL1R2 IL1RAP IL4R ILF2 INSIG1 INTS9 IREB2 IRF8 ITGB5 ITGB6 ITIH4 ITSN1 JPH1 KANSL1 KATNBL1 KBTBD2 KCNIP1 KCNQ1 KDM3A KIAA1217 KLF6 KLHL20 KTN1 LAMP1 LARP4 LCK LDB3 LGALS1 LGMN LHFPL2 LIMCH1 LRRTM3 LTBP1 LYSMD3 LYVE1 MACROD2 MAGT1 MALT1 MANF MAP4K1 MAP4K4 MARCHF1 MAST2 MBNL1 MBP ME1 MED12L MEF2D MERTK METAP2 MGAT4A MICU3 MIPOL1 MLLT3 MLXIP MOB1B MPHOSPH10 MRPL22 MSL2 MSR1 MYBPC1 MYBPC2 MYBPH MYH7 MYL1 MYL11 MYO19 MYO5A MYOM1 MYOT MYOZ1 MYOZ3 NARS1 NCALD NCBP1 NCF2 NDRG1 NDRG2 NDUFS1 NEB NEDD4 NEK6 NFIB NHSL1 NIBAN1 NIBAN2 NLRP3 NNT NOCT NOL11 NOP56 NOP58 NOS1 NR4A1 NRG1 NRP1 NUAK1 NUCLEOLIN NUFIP2 OSBPL11 OXCT1 P4HA1 PABPC1 PALLD PALMD PARN PARVB PATJ PATL1 PBX1 PCGF5 PCNX1 PDE3B PDE4B PDE4DIP PDE7A PDE8A PDGFC PDIA3 PDIA6 PDK4 PDLIM3 PDLIM5 PDLIM7 PDXK PDZRN3 PEAK1 PEBP4 PES1 PFKFB1 PFKFB3 PFKM PGAM1 PGAM2 PHACTR1 PHACTR2 PHKG1 PHTF2 PIK3C2A PLCL1 PLCL2 PLIN2 PLXNC1 PNRC2 POGLUT1 POLR3D POR PPAN PPARG PPARGC1A PPIG PPP1R14C PPP1R27 PPP1R3A PRDM10 PRKACB PRKCQ PRKN PRMT3 PRP4K PRRC2C PSMD1 PTPN1 PTPN4 PTX3 PXK PYGM RAB1A RAB30 RAB6A RABGAP1 RAC2 RACK1 RANBP10 RANBP6 RAP1A RAP2C RAPGEF4 RASA2 RASSF5 RB1CC1 RBFOX1 RCAN1 RCSD1 RDX REEP1 REL RGL1 RHEB RHOA RILPL1 RNF122 RNF150 RNF34 RORA RPL22L1 RPL3L RPL4 RPN1 RPS11 RPS28 RRAD RYBP SART3 SDC2 SDCBP SDE2 SEC23B SEC61A1 SELENOS SEMA3C SERPINE1 SESN3 SETBP1 SETD3 SGCD SKAP2 SLC11A1 SLC12A2 SLC16A7 SLC18B1 SLC1A2 SLC25A1 SLC25A20 SLC25A4 SLC25A51 SLC2A4 SLC2A5 SLC30A7 SLC38A2 SLC7A1 SLC7A2 SLC7A8 SLC9B2 SLCO3A1 SLN SMAD3 SMDT1 SNAPC1 SNED1 SNRK SNRPC SNX24 SNX9 SOAT1 SORBS3 SORT1 SOX6 SPECC1 SPIDR SPP1 SRGN SRL SRP72 SSBP2 SSR1 ST6GAL1 STAB1 STAC3 STAG2 STAT3 STON2 STRN4 STT3B SUCO SUPT3H SWT1 SYPL2 TADA2A TAF15 TAP1 TBC1D2B TBXAS1 TCAP TCEA3 TCERG1 TCF12 TDRD3 TEAD1 TEX9 TFG TG TIAL1 TIAM1 TIMP1 TJP1 TLN2 TLR2 TLR4 TMEM109 TMEM115 TMEM131L TMEM181 TMEM50B TMSB10 TMTC3 TNFRSF11A TNIK TNIP1 TNNC2 TNNI1 TNNI2 TP53BP2 TP63 TPD52 TPI1 TPK1 TPM1 TPST1 TPT1 TRA2B TRAF5 TRDN TRIM63 TRMT11 TRMT1L TRPM2 TTC7B TUBA1B TUBA8 TUT7 TXLNB TXNDC5 U2SURP UBAP1 UBE2D3 UBQLN1 USO1 USP6NL UTP20 UTP4 UVRAG VAV3 VCAM1 VCAN VEZT VIM VMP1 VSIR VTI1B WAPL WASHC5 WBP2 WDFY3 WDR20 WDR47 WDR75 WNT5B WRN XIAP XIRP1 XIRP2 XKR6 XPO5 XRRA1 ZBTB18 ZBTB20 ZBTB43 ZCCHC8 ZEB2 ZFHX4 ZMYM5 ZNF366 ZNF41 ZNF704
Column: 12864_2024_10488_MOESM3_ESM.xlsx-Macrophage-Unnamed_3; 12864_2024_10488_MOESM3_ESM.xlsx-Macrophage-Unnamed_14

Genes (642): AASDH AASDHPPT ABCA5 ABHD15 ACCSL ACE ACOT13 ACTB ACTG1 ACTN3 ACVR1 ADAM10 ADAM9 ADAMTS1 ADAMTS9 ADGRL2 AGL AIMP1 AK1 AKAP12 AKAP7 ALDOA AMPD1 ANKRD1 ANKRD2 ANKRD28 ANKRD39 ANO10 ANO6 ANXA5 AOPEP AP1S2 AP3B1 APOA1 APOLD1 APPL1 ARHGAP18 ARHGAP21 ARHGAP23 ARHGAP24 ARHGAP26 ARHGEF11 ARID1A ARL13B ARL5B ASAP1 ASB2 ASB5 ASNS ASPDH ATL2 ATOSA ATP2A1 ATP2B2 ATP5ME ATXN1 ATXN2 B2M BABAM2 BAG3 BAZ2B BCAR3 BCAS3 BCKDHB BCL10 BDH1 BICD1 BMPR2 BNIP3 BST2 BTG1 C5orf24 CA3 CACNA1S CACNG1 CALCRL CALM1 CAMK2G CAP2 CAPN3 CARM1 CASQ1 CAVIN1 CBLL1 CCDC85A CCDC88C CCDC91 CCM2 CCNI CCNL1 CCPG1 CD34 CD36 CD81 CD9 CDH13 CDK1 CDK6 CDKL1 CDKL5 CEBPB CEP112 CEP85L CFAP68 CFD CHMP1A CHST3 CHUK CKAP5 CKM CLEC12A CLEC14A CLEC3B CLIC4 CLIC5 CMSS1 CMTR1 CNST COL15A1 COL1A1 COL1A2 COL3A1 COMMD6 COPA COPS3 COPS9 COQ10B COX17 CPXM2 CRADD CREB1 CREB5 CRYAB CSE1L CSRNP1 CSRP3 CST3 CSTB CTSC CXCL12 CYC1 DACH1 DAPK2 DCAF8 DCN DCUN1D2 DDB1 DDB2 DDIT4L DDX17 DDX3X DECR1 DENND1B DEPP1 DHX9 DIP2B DIP2C DLC1 DMD DNAJB1 DNAJC10 DNM2 DOCK1 DPF3 DPH6 DR1 DUSP1 DUSP26 EBF1 EBF2 EBF3 ECE1 ECI2 EDF1 EFNB2 EGF EGFR EHD1 EIF2AK1 ELK3 EMC2 EMP1 EMP2 ENO3 EPB41L4A EPB41L5 EPG5 ERCC6L2 ERO1A ERRFI1 ETS2 EVA1C FABP3 FABP4 FABP5 FAM53B FBXL17 FBXL4 FBXL7 FBXO40 FHOD3 FIG4 FLNC FLT1 FMNL3 FMR1 FOSL2 FOXN3 FSD2 FTL FUS G2E3 G3BP1 GABARAPL1 GALNT18 GAPDH GASK1B GGNBP2 GHSR GNAI1 GOLM1 GPATCH2 GPD1 GPD2 GPI GPIHBP1 GSAP GSTO2 GTF2I GTF3C1 H3-3A HADH HAT1 HBP1 HCLS1 HERC2 HIPK2 HK1 HLA-DRA HRC HSD17B4 HSP90AA1 HSP90AB1 HSP90B1 HSPA5 HSPA6 HSPB1 HYCC1 ICE2 ID1 ID3 IFI6 IGFBP7 IHO1 IL1R1 ILF3 INPP5A IRF2 ISG15 ITGA2B ITIH4 ITM2A ITM2B JAM2 JAM3 KANK3 KAT2B KAT6B KCNQ5 KDM2A KDM2B KGD4 KIAA0319L KIN KITLG KIZ KLF2 KLF6 KLHDC10 KLHL24 KLHL40 KMT2E KPNB1 LAMA3 LCORL LCP1 LDB2 LDB3 LDHA LEPROT LIFR LITAF LMCD1 LMO7 LNPEP LPP LRIG1 LRP2BP LRRC1 LRRC36 LTBP1 LTBP4 LURAP1 MACF1 MAFF MAGI1 MAML3 MAP2K6 MAP3K2 MAP3K20 MAP3K21 MAP4 MAPRE2 MAPT MARCHF7 MAST2 MAST4 MCCC2 MCU MDFIC MECOM MEF2D MEOX2 METTL25 MGP MIB1 MICU3 MIF MIPEP MIPOL1 MITF MPHOSPH8 MPPED2 MRPL19 MSL1 MTA3 MTUS2 MYL1 MYL11 MYO10 MYO1E MYOM1 MYOZ1 NABP1 NAV1 NCALD NCOA1 NCOA7 NDRG2 NDUFA8 NDUFB10 NDUFB4 NDUFB6 NEDD4L NEO1 NET1 NFIA NHLRC3 NIPAL2 NLRC5 NMT2 NNT NOCT NOL11 NOS2 NOX4 NPR1 NR2C2 NR3C1 NR3C2 NRAP NREP NSMCE2 NTMT2 NUBPL NVL OAS2 OAZ1 OPHN1 ORC3 OSBPL3 OSTF1 OXCT1 P2RX7 P4HA1 PABPN1 PAIP1 PALM2AKAP2 PALMD PAM PAN3 PAWR PBX1 PCDH17 PCDH7 PCF11 PDE10A PDE4DIP PDK4 PDLIM3 PDLIM7 PDZRN3 PEBP4 PFKFB1 PFKFB3 PFKM PGAM2 PHF21A PHF3 PHTF2 PIAS2 PICALM PIK3C2A PLCL1 PLCL2 PLEKHA3 PLGRKT PLLP PLOD2 PLPP1 PLS3 PLXNA2 PNPLA2 PNPO PNRC1 PNRC2 POGLUT1 PPARD PPARGC1A PPFIBP1 PPIL3 PPP1R12A PPP1R3A PPP1R3D PPP3CA PPP3R1 PRKDC PRKN PSMB9 PTGER2 PTMA PTPRE PTX3 PYGM R3HDM2 RAB30 RAD51B RAI14 RALB RAMP2 RANBP2 RAP1A RAPGEF2 RAPGEF4 RASAL2 RASGRP1 RASSF1 RBFOX1 RBKS RBPMS RC3H2 RCAN1 RCBTB2 REEP5 RERG RESF1 RGCC RHOA RHOBTB1 RHOJ RIN2 RMDN1 RNF150 ROBO4 ROR1 RORA RPL10 RPL11 RPL15 RPL28 RPL29 RPL34 RPL3L RPN1 RPRD2 RPS23 RPS6KA5 RRAD RSBN1L RSRC2 RTF1 RUNX1 SAMD8 SAP130 SARAF SCAI SCAMP1 SCCPDH SELENOP SELENOT SELENOW SEMA3F SENP7 SERF2 SERINC5 SERPINE1 SETBP1 SF3B1 SFMBT2 SGCD SH3PXD2A SKP1 SLAIN2 SLC25A1 SLC25A25 SLC25A3 SLC25A4 SLC35A1 SLC38A2 SLC38A9 SLC5A10 SLC60A2 SLC7A8 SLCO5A1 SLN SMARCC1 SMIM14 SNAPC1 SNTB1 SNX24 SNX29 SNX3 SORBS3 SOX17 SOX18 SOX5 SOX6 SPARC SPARCL1 SPATS2 SPTLC1 SRL SRP54 SRSF3 SS18L2 ST3GAL3 ST3GAL6 ST8SIA4 STAT1 STK38L STX12 STX17 STXBP6 SYN2 SYPL2 TAP1 TBC1D2B TBXA2R TCAP TCEA3 TCN2 TET2 TFPI2 THBS1 TIMP1 TJP1 TK2 TLN2 TMBIM6 TMED10 TMEFF2 TMEM106B TMEM117 TMEM123 TMEM204 TMEM205 TMEM62 TMSB10 TNFRSF19 TNNC2 TNNI2 TP63 TPI1 TPK1 TPM1 TPM3 TPM4 TRA2B TRIM2 TRIM54 TSC22D1 TSC22D2 TSGA10 TSNAX TSPAN13 TSPAN18 TTC28 TTLL11 TUBB6 TXLNB UBL5 UBR3 UCK2 UQCR10 UQCRC2 USF3 USP10 USP25 VCAN VCL VMP1 VPS26C VPS45 VPS53 WDR37 WDR47 WFDC1 WIPF3 WIPI1 WNK2 WNT5B WRNIP1 WSB1 XIRP1 XIRP2 XPO7 XRN1 YPEL2 ZBED5 ZBTB16 ZC3H14 ZC3H6 ZC3H7A ZFP36 ZMYM6 ZNF438 ZNF618 ZNF652 ZNF672 ZNF710 ZNF793 ZXDC
Column: 12864_2024_10488_MOESM3_ESM.xlsx-Endothelial_cells-Unnamed_3; 12864_2024_10488_MOESM3_ESM.xlsx-Endothelial_cells-Unnamed_14

Genes (1326): ABCA8 ABCC1 ABCD3 ABHD2 ABI2 ABI3BP ABLIM1 ABLIM2 ABLIM3 ABRA ABTB2 ACADSB ACCSL ACOT11 ACOX2 ACSL3 ACSL4 ACSM5 ACSS3 ACTA2 ACTN3 ACTR3 ACVR1 ACVR2B ADAM12 ADAM17 ADAM33 ADAMTS1 ADAMTS15 ADAMTS16 ADAMTS18 ADAMTS20 ADAMTS6 ADCY7 ADGRL2 ADORA1 AEBP1 AEBP2 AFF1 AGL AIG1 AK5 AKAP7 AKAP8 AKAP9 AKT3 ALAD ALDH1A1 ALDH3A2 ALG8 ALOX15 ALPK2 AMIGO1 AMMECR1 AMOTL2 AMPD1 AMPD3 ANGEL2 ANGPTL4 ANKRD1 ANKRD13A ANKRD17 ANKRD2 ANKRD33B ANKS1A ANKS1B ANTXR1 ANXA11 ANXA5 ANXA6 AOPEP APBB2 APOBEC2 APOD APPL2 ARGLU1 ARHGAP24 ARHGAP28 ARHGAP29 ARHGAP32 ARHGEF11 ARHGEF2 ARHGEF37 ARHGEF6 ARID5A ARID5B ARK2C ARL5A ARL8A ARMC10 ARNT ARPC4 ARRDC3 ARSL ASB2 ASB5 ASIC2 ASPRV1 ASPSCR1 ASTN2 ATG14 ATP1A1 ATP2A1 ATP2B1 ATP5F1A ATP5IF1 ATP5MC3 ATP5PO ATP9A ATRN ATXN10 AUTS2 AVEN AVIL AXIN1 BAALC BAG3 BAG4 BAZ1A BAZ1B BAZ2B BCAM BCAR3 BCAT2 BCKDHB BDP1 BIN1 BMPR1A BMPR1B BRD3 BRD4 BRI3 BSN BTBD6 BTG1 BUB3 C1orf74 C3orf70 C8orf58 CA3 CAB39 CAB39L CACNA2D1 CADM2 CAGE1 CALCR CALM1 CALR CAMK2D CAMK2G CANX CAP2 CAPN2 CAPN3 CAPN6 CAPN7 CARF CASD1 CASP6 CAVIN3 CBLB CCBE1 CCDC127 CCDC14 CCDC170 CCDC18 CCDC186 CCDC6 CCDC80 CCDC9 CCK CCM2 CCND3 CCNG2 CCNL1 CCNY CCSER1 CD14 CD44 CD9 CDC14A CDC25B CDC42BPA CDC42EP1 CDC73 CDCA7L CDCP1 CDH13 CDH20 CDH23 CDK1 CDK14 CDK6 CDKAL1 CDKN1C CDON CEBPB CEBPD CECR2 CENPP CEP170 CEP57 CEP85 CERS6 CERT1 CETN3 CFL2 CGNL1 CHCHD6 CHD3 CHD6 CHD9 CHMP1A CHODL CHPF CHRNA1 CHRNB1 CHSY3 CIBAR1 CISD2 CKM CLASP1 CLASP2 CLCA1 CLDN10 CLSTN1 CLSTN2 CLU CLYBL CNKSR2 CNOT6L CNRIP1 CNST CNTN3 COBLL1 COL14A1 COL15A1 COL1A1 COL1A2 COL21A1 COL3A1 COL4A2 COL5A1 COLEC12 COMMD3 COMMD6 COPA COPG1 COPS3 COX11 COX6A2 CPEB4 CPSF6 CREB1 CREB3L1 CREBRF CRIM1 CRLF3 CRYAB CSRP3 CST3 CTBP1 CTBP2 CTNNA1 CTNNB1 CTNNBL1 CTNND1 CTR9 CTSA CTSF CTSS CTSV CUL3 CUL4B CUTC CWF19L1 CXCL12 CXCR4 CYB5R1 CYB5R4 CYBRD1 CYP20A1 CYP7B1 CYTH2 DAAM1 DAG1 DAGLA DAPK1 DARS1 DBI DBN1 DCAF12 DCAKD DCN DCUN1D2 DDIT4 DDOST DDX17 DDX21 DDX5 DDX50 DEK DENND1B DENND6A DES DGKD DHTKD1 DIS3L2 DISP1 DLG1 DLG2 DMD DNAAF9 DNAJC13 DNAJC7 DNASE1 DNMT3A DOCK1 DOCK8 DOT1L DPH5 DPP6 DPY19L4 DPYD DPYSL3 DRAM1 DST DTNA DTX4 DUSP16 DUSP29 DYNC2H1 EBF3 ECHDC1 ECHS1 ECM2 EEF1A2 EEF2K EFCAB11 EFCAB7 EFNA5 EGF EGFR EHD4 EIF1AX EIF4A1 EIF4E ELF2 ELL2 ELOVL5 ELOVL6 EMP1 ENO3 ENOSF1 ENOX1 EPB41L2 EPB41L4B EPB41L5 EPDR1 ERBB4 ERC1 ERC2 ERCC6L2 ERMARD ERP44 ESCO1 ESF1 ETFDH ETS2 ETV1 ETV6 EXOC4 EXOC6 EYA1 EYA4 EZH2 FAABTP FAM117A FAM120C FAM124A FAM135A FAM13A FAM161A FAM227B FAM76A FANCI FANCM FAP FAXC FBL FBLN2 FBLN7 FBN1 FBN3 FBXL17 FBXL7 FBXO30 FBXO31 FBXO34 FBXO40 FBXW4 FBXW7 FGFR4 FIBP FIG4 FIGN FITM1 FKBP10 FKBP5 FKBP7 FLNC FLRT1 FLRT3 FMNL1 FNDC3B FOSL2 FOXK1 FOXO1 FRAS1 FREM1 FRMD4A FRMD4B FRMD6 FRRS1 FRY FRZB FSCN1 FSTL1 FSTL3 FYN GAB2 GADD45A GADD45G GADL1 GALNT15 GALNT18 GALNT2 GAN GAPDH GBF1 GCFC2 GDE1 GEN1 GFRA1 GIN1 GLCCI1 GLG1 GLIPR2 GLIS3 GLT8D2 GLUL GLYATL2 GNA12 GNE GOLM2 GPAA1 GPBP1L1 GPC1 GPCPD1 GPD2 GPI GPR155 GPR176 GPSM2 GRIA4 GRIN2B GRK4 GRN GSN GTF2I GTPBP1 GXYLT2 GYS1 H2AC20 H2AC6 H2AZ2 HADH HADHB HAPSTR1 HARS1 HDAC9 HEATR1 HELB HERC1 HERC2 HEXD HIF1A HIP1 HIPK2 HK2 HLCS HMCN2 HNRNPDL HOGA1 HOXA10 HOXA5 HPCAL1 HPF1 HPRT1 HPS3 HSD11B1 HSP90AB1 HSPA4 HSPA6 HSPA8 HSPA9 HSPB1 HSPB7 HSPD1 HSPG2 HTRA1 HUNK IBTK ICA1 IDH2 IFFO1 IFT80 IGDCC4 IGF1 IGF2BP3 IGFBP5 IGFBP7 IL13RA1 IL15 IL17D IL17RA IL18 IL1R1 IL4R IL6R ILRUN IMMP1L INKA2 INPP4B INTS6L IP6K3 IPO5 IPO9 IQGAP1 IQSEC1 IRF2 IST1 ITFG1 ITGA2 ITGA2B ITGB1 ITGB5 ITGB8 ITGBL1 ITIH4 ITIH5 ITM2B ITPR1 ITPRID2 JAK2 JAM2 JAM3 JARID2 JMJD1C KANK1 KANSL1L KAT2B KATNAL1 KAZN KCNIP3 KCNJ3 KCTD8 KDM3A KIAA1328 KIF13A KIF1B KIF21A KIF3C KLF12 KLF13 KLF3 KLHL13 KLHL18 KLHL28 KLHL40 KLHL41 KMT5B KPNB1 KRCC1 KREMEN1 KRTCAP2 LAMB1 LAMP1 LANCL1 LANCL2 LAPTM4B LARGE1 LASP1 LDHA LDLRAD3 LGALS1 LGALS3 LGALS8 LGR4 LHFPL2 LHFPL6 LIFR LIMCH1 LIMS2 LIN7A LIPC LITAF LMAN2 LMCD1 LMNB1 LMNTD1 LMO7 LMOD2 LMTK2 LNPEP LPAR1 LPIN1 LRBA LRCH1 LRIG3 LRP2BP LRP5 LRPAP1 LRRC28 LRRC41 LRRFIP2 LTBP1 LTN1 LUC7L3 LURAP1L LY96 LYSMD3 MACF1 MACROD1 MACROD2 MAF MAGI3 MAMDC4 MANEA MAP2K3 MAP3K14 MAP3K2 MAP3K5 MAP3K7 MAP3K8 MAP4 MAPK12 MARCHF8 MARCKS MAST2 MAST4 MATN2 MB21D2 MBNL1 MBOAT2 MCCC1 MCCC2 MCU MCUB MED13L MED14 MEIOB MET METTL21A METTL25 MFF MGAT5 MGLL MICU2 MICU3 MIDEAS MIER1 MKLN1 MLF2 MLLT3 MLXIP MOCS2 MORC4 MORF4L1 MPHOSPH8 MRPL22 MRPL3 MRPL57 MT-ND2 MTA1 MTARC2 MTCH1 MTFR1L MTHFD2L MTHFR MTPN MTREX MTUS1 MXRA8 MYBPH MYEF2 MYL1 MYL11 MYLIP MYLK2 MYMK MYO10 MYO9A MYOD1 MYOG MYOM1 MYOM3 MYOZ1 MYOZ3 N4BP1 N4BP2 NAA35 NAA60 NAALADL2 NABP1 NALCN NAMPT NAV3 NCALD NCAM1 NCBP1 NCEH1 NCK1 NCOA1 NCOA7 NDRG2 NDUFA5 NDUFB3 NDUFB4 NDUFS3 NEB NEK1 NET1 NEXN NFAT5 NFIA NFIB NFIC NFIL3 NFIX NFYC NGLY1 NHLRC2 NHLRC3 NIBAN2 NIN NIPAL3 NIPSNAP3A NKTR NNT NOCT NOL11 NPAS3 NPC2 NPHP4 NR1H2 NR3C1 NR3C2 NR4A1 NR6A1 NRAP NRBF2 NREP NRF1 NRG1 NRP1 NSD3 NSUN3 NT5DC1 NUBPL NUCKS1 NUP37 NUP88 NUPR1 NXPH2 OAZ1 ODC1 OGN OLA1 OLFML2A OLFML2B ORC3 OSMR OSR1 P4HA1 PAAF1 PABPN1 PACS1 PACS2 PACSIN2 PAFAH2 PAG1 PAIP2 PALM2AKAP2 PALMD PAM PARD3B PBLD PBX1 PBXIP1 PCDH7 PCDH9 PCGF3 PCGF5 PCM1 PCNP PCNX4 PCOLCE PDE3A PDE3B PDE4DIP PDE7A PDE7B PDGFB PDGFD PDGFRL PDK4 PDLIM7 PDS5A PDXDC1 PDXK PDZRN3 PEX3 PFKM PGAM2 PGM5 PGS1 PHF5A PHLPP1 PHTF2 PI15 PIEZO1 PIGF PIGT PIK3AP1 PIK3CA PIP4K2A PJA2 PKD2 PKIA PKN2 PKNOX2 PLA2G7 PLAC9 PLCL1 PLD1 PLD3 PLEK PLEKHH2 PLOD2 PLPP1 PLXDC2 PLXNA2 PMAIP1 PNPO POLM POLR3F PON1 POPDC1 POT1 PPA1 PPAN PPARGC1A PPFIA2 PPIL4 PPP1CC PPP1R12B PPP1R14B PPP1R21 PPP1R27 PPP1R3A PPP1R9A PPP2R3A PPP2R5C PPP2R5E PPP3R1 PPP6R2 PPRC1 PPTC7 PRDM15 PRDX2 PRDX4 PREX1 PRIMPOL PRKAA2 PRKAR1A PRKD1 PRKD3 PRKDC PRKG1 PRKN PROSER2 PROX1 PRP4K PRPF3 PRRC2C PRXL2B PSAP PSIP1 PSMD6 PSME3IP1 PTER PTK2 PTPN1 PTPN13 PTPN23 PTPN4 PTPRD PTPRG PTPRM PXN PYGM QKI RAB10 RAB2A RAB30 RAB4A RACK1 RAD21 RAD23B RAI14 RAI2 RANBP17 RAPGEF2 RARS2 RASA2 RASGEF1C RASSF3 RASSF4 RASSF8 RBFOX1 RBL2 RBMS1 RCAN1 RCAN2 RECK RECQL RELL1 REST RET RETREG1 REV3L REX1BD RFC2 RFC3 RFTN1 RFX6 RFX7 RGR RGS7 RHCG RHOJ RNF150 RNF7 RNLS RNPEP ROCK2 RORA RP9 RPA3 RPAP3 RPL3 RPL32 RPP30 RPS12 RPS21 RPS6 RPS6KA2 RPS8 RRAD RRP15 RSBN1L RTKN RTKN2 RTN2 RTRAF RTTN RUNX1 RYR3 SACM1L SAE1 SBNO2 SCAI SCAMP1 SCARB2 SCN1B SCP2 SCRN3 SDC2 SEC14L1 SEC62 SEC63 SEL1L3 SELENOP SEMA3E SEMA4C SEMA4D SEMA5A SEMA6A SENP5 SEPTIN11 SEPTIN2 SEPTIN7 SEPTIN8 SERINC2 SERPINE1 SERPINE2 SERPING1 SERPINH1 SERPINI1 SESN3 SESTD1 SETBP1 SETD3 SFPQ SFXN4 SGCA SGCD SGCE SGMS1 SH3BP5 SH3D19 SH3PXD2B SHISA4 SHMT1 SHPRH SIAH1 SIGLEC1 SIRT1 SIX1 SKP2 SLC11A2 SLC16A9 SLC1A2 SLC20A2 SLC22A16 SLC25A1 SLC25A12 SLC25A29 SLC25A4 SLC25A40 SLC25A42 SLC25A6 SLC2A4RG SLC35A1 SLC36A4 SLC38A2 SLC39A10 SLC44A1 SLC44A2 SLC4A7 SLC5A4 SLC6A17 SLC71A2 SLC75A1 SLC9A8 SLIT2 SLK SLMAP SLN SMAD1 SMAD3 SMAD4 SMARCAD1 SMC1A SMC2 SMIM14 SMKR1 SMO SND1 SNRPG SNTB1 SNTB2 SNX14 SNX25 SNX7 SOAT1 SOBP SORBS1 SOX6 SP3 SPAG16 SPARC SPATS2L SPCS3 SPECC1 SPEF2 SPG21 SPIDR SPIN1 SPON1 SPOPL SPP1 SPSB1 SPTAN1 SPTLC1 SRL SRRM4 SS18 SSBP2 SSH1 SSPN SSX2IP ST3GAL1 ST3GAL5 ST8SIA5 STAG1 STAM2 STAT3 STK33 STON2 STOX2 STRADB STRIP2 STXBP4 STXBP5L SUCLA2 SUCLG1 SUFU SUN2 SYNJ1 SYNPO2 SYTL5 TAF13 TAF15 TAF1D TAGLN3 TANC2 TARDBP TBC1D15 TBC1D19 TBC1D23 TBC1D9 TCAP TCEA3 TCP11 TDRD12 TEAD1 TEF TERF1 TESK2 TET1 TET2 TEX9 TFDP2 TFEB TGFB2 TGFBR1 THAP5 THBS1 THRA TIA1 TIMP1 TLN1 TLN2 TM4SF1 TMBIM6 TMC7 TMED3 TMEM106B TMEM120B TMEM128 TMEM129 TMEM135 TMEM144 TMEM164 TMEM178B TMEM184B TMEM201 TMEM208 TMEM47 TMEM50A TMEM59 TMEM62 TMEM68 TMEM8B TMF1 TMPO TMPRSS7 TMTC2 TNFAIP6 TNFRSF1A TNFSF13 TNIK TNNI2 TNNT1 TNRC6B TOP1 TOR1AIP1 TPCN1 TPD52 TPM1 TPM3 TRA2B TRAF3 TRAK1 TRAPPC11 TRAPPC5 TRIB2 TRIM27 TRIM4 TRIM54 TRIM55 TRIM63 TRIO TRMT1L TRMT9B TRPM3 TRPS1 TRUB1 TSHR TSLIG3B TSN TSPAN15 TSPAN5 TSPAN6 TTC13 TTC21B TTC3 TTLL5 TTLL7 TTYH2 TUBB TXNIP TXNL1 UACA UBAP1 UBAP2 UBE2E2 UBE2H UBE2O UBE2R2 UBE2V1 UBE2V2 UBR1 UBXN1 UBXN2A UCK2 UEVLD UFM1 ULK1 UPF3B URB2 USO1 USP15 USP28 USP30 USP39 USP53 UST VAMP5 VAT1L VAV3 VDAC2 VDAC3 VGLL2 VGLL3 VGLL4 VMP1 VPS26A VPS9D1 VTCN1 VTI1A VWA1 WASHC3 WDFY2 WDR44 WDTC1 WEE1 WFDC1 WIPF3 WIPI1 WNK2 WNT5B WNT9A WWTR1 XIRP1 XIRP2 XYLT1 YBX1 YIPF5 YPEL2 YPEL3 YTHDC2 YWHAQ ZBED5 ZBTB11 ZBTB16 ZBTB18 ZBTB20 ZBTB5 ZC3H8 ZCRB1 ZDHHC20 ZDHHC4 ZDHHC7 ZEB2 ZFAND5 ZFHX4 ZFP28 ZFP30 ZFPM2 ZMPSTE24 ZMYM2 ZMYM4 ZNF106 ZNF207 ZNF217 ZNF248 ZNF333 ZNF366 ZNF410 ZNF511 ZNF518A ZNF521 ZNF536 ZNF567 ZNF592 ZNF618 ZNF638 ZNF644 ZNF652 ZNF672 ZNF704 ZNF827 ZNF862
Column: 12864_2024_10488_MOESM3_ESM.xlsx-Satellite_cells-Unnamed_3; 12864_2024_10488_MOESM3_ESM.xlsx-Satellite_cells-Unnamed_14

Genes (761): AARS1 AATF ABCA1 ABCA5 ABCA8 ABTB3 ACADSB ACSS3 ACTN3 ACVR1 ADAM22 ADAMTS1 ADAMTS2 ADCY5 ADGRF5 ADGRV1 ADK ADPGK ADRA1A ADSS1 AEBP1 AGAP1 AK1 AKAP6 AKAP8L AKAP9 AKT3 ALDOA ALG5 AMPD1 ANKRD1 ANKRD16 ANKRD44 ANTXR1 APBA1 APBB2 APLP2 APOD ARHGAP10 ARHGAP26 ARHGAP6 ARHGEF12 ARHGEF26 ARHGEF37 ARID4A ARL5B ARMC2 ARMH3 ARPP21 ASAP2 ASB15 ASB2 ASB5 ASB7 ASPDH ASPN ASPRV1 ASTN2 ATAD1 ATAD2B ATG12 ATG13 ATG2B ATOSA ATP11A ATP1A4 ATP5PB ATP9A ATXN7 AVEN B2M B3GALNT2 BCAM BCAS3 BCL7A BCL9 BCLAF1 BCORL1 BCR BHLHE41 BIN1 BLTP1 BMP5 BRIX1 BROX BTG1 BTG3 CA14 CACNA1S CACNB2 CACNG4 CADM2 CAMKMT CAPN3 CAPZB CARM1 CASQ2 CCDC112 CCDC122 CCDC158 CCDC174 CCDC3 CCDC60 CCDC91 CCN3 CCNI CCT8 CD163 CD36 CD44 CD81 CDC14A CDC27 CDC37L1 CDC42BPB CDHR1 CDK1 CDK14 CDK6 CDKN1B CEBPZ CEP170 CETN3 CFAP418 CGGBP1 CHCHD6 CHID1 CKM CLIC4 CLSTN1 CLSTN2 CMYA5 CNIH3 CNST CNTLN COG3 COL15A1 COL1A2 COL3A1 COL4A2 COL4A5 COPS8 CORO1B COXFA4L2 CPED1 CPLANE1 CPM CPQ CRADD CREBBP CROCC CRY2 CRYAB CSF1 CSGALNACT2 CSRP1 CST3 CTNNA1 CTNNA3 CWC15 CYSLTR2 DACT3 DAG1 DCAF8 DCBLD1 DDAH2 DDIT4 DDX21 DDX52 DDX54 DECR1 DENND2C DEPTOR DES DGKD DGKZ DHTKD1 DKC1 DLC1 DMD DNAJA3 DNAJB1 DNAJC1 DNM2 DNMT3A DOCK11 DOK6 DPH6 DST DTNA DUSP22 DYNC2LI1 DZIP3 E2F5 ECHS1 EDF1 EDNRB EEF1A2 EEF1G EEPD1 EGF EGFLAM EIF1 EIF2B1 EIF2B5 EIF4A1 EIF4B EIF4H EIF5B ELF2 ELL2 ELOVL6 ELP4 EMG1 EMP1 ENAH ENO1 ENO3 ENPEP ENSA EPB41L2 ERAL1 ERCC6L2 ESCO1 EXOSC5 EYA1 FAM110B FAM227B FAM50A FAM76A FAM76B FBXL20 FBXL7 FBXO22 FBXO31 FBXO40 FBXW8 FEM1C FER FERMT2 FGF1 FHIP2A FIGN FKRP FLNC FMO4 FNBP1 FNDC3B FOXN3 FOXP2 FRMD4A FRRS1 FRRS1L FRS2 FRYL FSD2 FSTL5 FYN GAB1 GADL1 GALK2 GALNT18 GATB GEMIN2 GGCX GHR GLCE GLIS2 GNAL GNGT1 GOLGA5 GORASP1 GPATCH4 GPC3 GPD1 GPRC5C GPRC6A GPSM2 GPX1 GRAMD2B GRB10 GRIK4 GSN GSS GTF2A1 GTF2A1L GTPBP4 GUCY1B1 H1-3 HABP4 HACD3 HADHB HELQ HESX1 HIBCH HIVEP2 HNRNPDL HOXA5 HP1BP3 HS3ST5 HSF2 HSP90AA1 HSPA6 HSPB1 HSPB8 HSPD1 HSPG2 IFI44L IKBKG IL17RD IL1R1 IL34 INPP5F INSR INTS14 INTS6L IPO11 IPO4 IRAG1 IRF2BP2 ITCH ITFG1 ITGB1BP1 ITGB6 ITIH4 ITIH5 ITM2B ITPR1 ITSN2 IVNS1ABP JAKMIP3 JARID2 JDP2 JKAMP JPH1 KANSL2 KAT2B KAZN KCNB1 KCND2 KCNMA1 KDM2B KDM5B KDM5D KIAA0825 KIF3A KIZ KLF12 KLF13 KLHDC3 KLHL13 KLHL23 KLHL40 KMT2C LANCL1 LARS1 LDB2 LDHA LHFPL6 LNPK LNX2 LPP LRCH1 LRRC36 LRRC59 LRRFIP2 LRRTM3 LSM14A LSM14B LSMEM2 LTC4S LUC7L3 LUZP1 LYPLAL1 MAK16 MAML3 MAP1B MAP4K3 MAPK10 MAPK9 MAPKAPK3 MAPRE2 MARS2 MAT2A MBNL2 MCU MECP2 MED24 MED27 MEF2C MFGE8 MGME1 MGP MICALL1 MIEF2 MITF MKNK2 MOCOS MORF4L2 MPPED2 MRPS10 MRPS22 MSI2 MSS51 MTFR2 MTHFD1 MTHFD1L MTHFD2L MTR MXD1 MXRA8 MYBPC2 MYBPH MYDGF MYL1 MYLIP MYLK MYO10 MYO19 MYO1D NAA25 NAPB NAT9 NAV3 NBR1 NCALD NCAM1 NCK2 NCOA1 NCOA3 NCOR2 NDEL1 NDFIP2 NDUFAF2 NDUFS1 NEBL NEDD4 NEK4 NELFB NEURL1 NFATC1 NFRKB NGF NHERF2 NIBAN1 NME7 NOP58 NOTCH3 NOVA1 NR2C1 NR3C1 NR3C2 NRP1 NT5C2 NUCLEOLIN NUDT5 NUDT7 NUMB NWD1 OMG OPHN1 OS9 OSBPL6 OSGEPL1 OSMR P3H2 P3H3 PACSIN3 PAG1 PALM2AKAP2 PANK1 PAPOLG PAPPA PARD3B PARN PARVA PCDH19 PCED1B PCMTD1 PDE1A PDE1C PDE4A PDE4DIP PDE7B PDLIM7 PDZRN3 PEAR1 PEBP4 PELI1 PER1 PFDN6 PFKM PGAM2 PHF14 PHF3 PHKB PHLDB2 PHTF2 PHYH PID1 PIGA PIGF PIK3C2B PIK3CA PITRM1 PKD2L2 PLA2R1 PLCB1 PLCB4 PLCL1 PLCL2 PLK2 PLPP1 PLXDC2 PLXNA4 PMEPA1 PMFBP1 PNISR PNPT1 POGLUT1 POLD3 POLR3D POSTN POU2F1 PPA1 PPARG PPARGC1A PPCS PPFIBP1 PPM1L PPP1CC PPP1R14C PPP1R3D PPP1R9A PPP2R2B PPP2R5A PPP3CB PRAM1 PRICKLE2 PRIMPOL PRKAA1 PRKN PRR33 PRRC1 PSD3 PSMD13 PSME2 PSPC1 PSRC1 PTGIS PTPN1 PTPN4 PTX3 QTMAN R3HDM2 RABEP1 RABGAP1L RAD51B RAI1 RALA RALGPS2 RAPGEF4 RASL11A RBFOX1 RBM28 RCAN1 RDH16 REEP1 RERG RETREG3 REXO4 RFTN1 RGL1 RGS4 RGS5 RGS6 RHOBTB1 RIMBP2 RIOK1 RIPK2 RNASE4 RNF223 RNF34 RORA RPF2 RPL36AL RPL38 RPS15 RPS21 RPS3 RPS6KA5 RRAD RRP8 RRP9 RUBCNL RUNX1 RXRG SAV1 SBF2 SCPEP1 SEC14L1 SEC22A SEC22C SEC24D SELENOF SEMA3C SEMA5A SEMA6C SEPTIN7 SEPTIN8 SERINC1 SERPINE1 SESN3 SGCD SGCE SGIP1 SGSM2 SH3GLB2 SH3PXD2A SH3RF2 SHLD2 SIAE SIDT2 SIK3 SLC10A7 SLC25A1 SLC25A5 SLC44A5 SLC8A1 SLC9B2 SLCO3A1 SLCO5A1 SLN SLU7 SMARCD1 SMARCE1 SMIM14 SMURF1 SNRK SNRNP70 SNTB1 SNX4 SORBS1 SORT1 SOX5 SOX6 SP3 SPAG9 SPARCL1 SPECC1 SPOPL SPPL2A SPPL2B SPTBN1 SRL SRSF7 SS18L2 SSBP2 SSBP3 ST8SIA1 STAU2 STEAP4 STK39 STRIP2 STX17 SULF1 SULF2 SUSD4 SYNE2 SYNPO2 SYPL2 SYT9 TAF1D TAF5 TBC1D16 TBC1D2B TBL1XR1 TCAP TCEA3 TCF4 TCOF1 TCP11L2 TECTA TEFM TET1 THNSL2 THOC6 THRAP3 TIMM8B TIMP3 TLN1 TLN2 TMEM115 TMEM135 TMEM51 TNFRSF1A TNFRSF9 TNIK TNIP3 TNRC6B TOP1 TP63 TPP2 TRAK2 TRIM2 TRIM54 TRIP4 TRPS1 TSC22D1 TSPAN9 TTC27 TTLL7 TUBA8 TUBGCP2 TXLNB TXNDC15 TXNIP UBC UBE2B UBE4B UBTF UIMC1 ULK1 ULK3 USP1 USP13 USP47 VAV2 VCL VIPR2 VPS9D1 VSTM1 VSTM4 WBP2 WIPI1 WNK2 WTAP WTIP XIRP1 XIRP2 XPR1 XYLT1 YAP1 YARS1 ZBTB20 ZC3H6 ZCCHC24 ZER1 ZFAND5 ZFHX3 ZFPM2 ZKSCAN5 ZMYM2 ZNF133 ZNF274 ZNF516 ZNF521 ZNF618 ZNRF2 ZSWIM8 ZUP1
Column: 12864_2024_10488_MOESM3_ESM.xlsx-Pericytes-Unnamed_3; 12864_2024_10488_MOESM3_ESM.xlsx-Pericytes-Unnamed_14

Paper: PMC11188186
